Paper: PMC3794301
Source: Rummagene, which extracts columns of genes from supplementary tables. Genes are given as human symbols even where the study used another organism, and not in the table's order.

Column: fnins-07-00183.nxml--Mediator
Caption: samples were clear, colorless, with a normal opening pressure, a mean WBC count of **2**  Spearman correlations in CSF target inflammatory mediators and PrPC Control v Mexico City childrenPrPCMIFIL-6IL-15RANTES
Genes (5): IL15, PRNP, CCL5, MIF, IL6
